Paper: PMC10867445 (part 4 of 4)
Source: Rummagene, which extracts columns of genes from supplementary tables. Genes are given as human symbols even where the study used another organism, and not in the table's order.

Column: mmc2.xlsx-Table_S7-Unnamed_14
Genes (2350): NOP53, AP2M1, CALCRL, VEGFB, SLC33A2, AKR1B1, TEX35, C6orf136, NPIPB11, SAP130, SIDT2, PHB2, SLC25A6, ATG4A, FAT3, WNK2, GZMM, DCBLD2, ADAM12, QSER1, DYM, RUSC2, SLC25A47, BRPF1, SLC3A2, FTH1, ARID1A, KHNYN, FAT1, PPP1R18, RMND5A, OR6C65, COX4I2, OTUD5, NUMBL, NDRG1, CHST12, ZNF646, PIK3CD, HS2ST1, PYGO1, OSBP2, MTPN, PCSK7, ICE1, HMGN4, HDLBP, FSCN1, BASP1, CSTB, RBM3, PLAGL1, TLNRD1, PSMB4, BAHCC1, GSE1, JUNB, SP1, MAD2L1, FUZ, EHMT2, BAZ1B, RNF208, SYCN, P2RX4, PRSS48, BAP1, RTN4R, REPIN1, KCNE4, ARIH1, GPC1, POFUT4, FXR2, CEND1, TTYH3, SEC23IP, MARK4, NOC2L, TCF3, ADAT1, CPTP, TUBGCP4, EGFLAM, FLYWCH1, PRR7, ARB2A, DSN1, VWCE, MSLN, GUCA2A, IQSEC2, TOX3, DLX4, MARVELD1, MTM1, PCBP4, SETD5, NT5DC2, KPNA6, SF1, SREBF2, RTL8A, PRDM4, ARL17A, ATP13A1, CYP2S1, HOXC13, CISH, ASAP1, PTPRCAP, AGRN, NME4, HIP1R, PTOV1, TREX1, CAMK1, BMP6, WWTR1, MUC1, POGLUT3, SLC45A1, NR4A3, TPM2, SPAG4, DOCK7, ELK4, STARD9, GNB1, PABPC4, SNRNP48, CDKN1A, GDPD3, CARD9, C1orf56, PKM, MARCHF8, ZER1, ATOSB, P2RX2, HMGA1, ERBB3, ATP2B1, CDV3, PAQR4, MRPS30, POM121C, TXNDC11, RNF40, DUSP14, TGFB1, GLI2, PTPRS, NLRC5, YRDC, WSCD2, SULF2, AMN, CDK6, ARFGEF2, LDHAL6B, UBOX5, ZNF496, NECAP1, ANKRD11, ABR, CAVIN1, SLC25A1, CACNG1, TBX3, SLC10A3, FRMD8, CLIC3, TMEM245, RNPEP, AKT1, RTL6, NDN, SCYL1, CD68, POU2F1, UBE2Q1, PTGER1, P3H4, NSMF, CCDC86, ECI1, SAMD4B, SUMO4, BEGAIN, SIK1, ZC3HAV1, VPS37A, SLC10A4, NIPBL, NFKB2, IL15RA, MPRIP, TMEM216, A3GALT2, ZNF384, SMPD4, GPSM2, PODXL2, ANKRD33B, MBNL1, KLHDC4, CHADL, PIK3R3, IFI30, GSDME, CASP4, NDUFAF3, TGFBR3L, UVRAG, SERPINE1, SLAIN2, CHSY1, GNA12, TRIOBP, VARS1, SLC25A39, MYT1L, ESYT2, FKBP15, CCNP, INTS3, TMEM18, TPD52, C11orf24, CALML4, EPHX3, GLIS2, NPAS3, PACS1, CLTA, CRIM1, MOV10, TAF11, SIPA1, CA12, TMEM181, IKBKG, P3H1, CITED2, EPOP, OGDH, SPATA25, AMZ1, MICALL2, SETD6, PSMD14, CHRAC1, MEGF9, ABCA7, RANBP9, LARGE2, PNPLA2, BCAR3, MRPL12, GRAMD2A, UNC119, XYLT2, RPL31, EEIG1, DMWD, ABCC3, CTBP1, MAGI3, PCDH1, KPNB1, GGA3, TMEM198, FLNA, PRELID1, EPN1, ZIC2, NELFB, CSGALNACT1, SMCR8, LRP5, PID1, CIB1, PNMA1, DAB2IP, ZFR, KRT80, PCNX3, TNFSF14, SRF, DRG2, DPF1, CLPTM1L, CHRNA10, CPOX, FAM133B, SPATA32, SLC43A3, PLPPR4, XPO7, XIAP, FES, SIMC1, JAK1, PWWP2B, TTLL4, SMIM10L2A, MTHFD1, MFAP2, ADAM11, NUP214, ANO8, TBC1D2, BACE2, PLXNB3, SPTAN1, FXYD5, CELF5, ERI3, ME2, AP3M1, SEC16A, IER5L, BCL2L1, B3GNT9, MAP7D1, CCNY, UBN1, BAG3, USF3, CYFIP1, ZYX, TMEM259, MEGF11, CORO1B, RAD54L, PIEZO1, MED11, TRIB3, DEFB113, SNX9, DIP2B, PAF1, SNTB2, RIN1, ING4, PGAM1, CXXC5, ETV5, FOXN3, LYPD3, EIF4G1, METRNL, TUBG2, MBD6, TRIM25, ZBED4, MAP2K3, TNFAIP2, STOX2, IL19, BCL3, PLP2, PMP22, SP2, GP2, ANKRD52, ANTXR1, KDM4A, RHNO1, THOC5, KLF2, H1-8, SQSTM1, DDIT4, SH3BGRL3, KIF26A, LIN7B, HS6ST1, PIGQ, MEX3C, TLK1, NFATC3, COBL, FLII, SMG5, TRIM26, CISD3, MTSS2, HTR6, IL15, FEM1B, PTPRJ, NOA1, SORBS3, PCCB, HSPA1A, MCM3, POGK, KDELR3, ULK4, SDF4, RFX7, SBF1, SFXN5, B4GALT2, WDR81, COL6A1, CRYBG2, TOB2, UBAP2, TFG, ACO1, ANKRD61, TSSC4, MKNK2, MAP1S, STAC3, COPG1, CAMLG, TIMP2, RNF44, ALDOA, KANSL1, SEC24A, PDLIM2, FAM193A, CDT1, CCDC85C, KPNA2, MRPL58, ESPL1, CAMSAP2, HM13, AHCYL2, PNPLA6, SHC1, SLC16A3, B3GAT3, BTBD2, DNMBP, SKI, RARA, SLC35E1, RECQL4, CD2BP2, RAVER1, CHMP7, MRPS25, MLF2, PRPF8, RPRD1B, SH2B3, RTL8C, MAPK8IP3, OR10T2, POLG, GTSF1L, TRAP1, FDFT1, PCBP1, LMTK2, H2AC16, TGFBR3, NCF2, GMPR, ALDOC, PAICS, PTPRA, AKNA, PAFAH1B1, GNS, ATP6AP1, CDK16, MCM7, CHKA, NECTIN3, EML6, IRF2BP1, ANKS6, ZFHX3, SH3PXD2A, TMUB2, CCDC24, PRSS38, RAP2A, HCFC1, CDH2, FOXC2, TRAM1L1, LRRC38, ATG2A, ELOB, NAT14, EPPK1, B3GNT6, RUNX1T1, NTAN1, AKAP6, IPO13, ARHGAP23, FKBP8, PRKCI, RALBP1, RBCK1, KCNC4, SLC1A5, GIT1, ZC4H2, PPP1R26, SFMBT2, MYPN, PLD4, LAPTM4B, NCAPG2, MED1, PTPN12, CMIP, GNL3L, RGL2, PIK3R2, YBX3, NCOR2, CRK, NFIC, SH3BP5L, CKAP4, SHCBP1, ASXL2, UBA1, PHACTR4, SMG8, GPKOW, MARCHF2, CYTH3, VAT1, FYRD1, TMEM117, CYREN, NFATC2, EEF1A2, ANKRD13D, FAM120A, YTHDF3, PUS1, PALLD, SEC24D, MEIS3, PLIN4, CHPF, RAF1, CDC42EP1, KCNK1, NSD2, TUBA4B, RNF213, TAP1, AP2A1, STAT6, SYNGR3, CKB, CLIP2, AP2B1, ABI2, POLD1, UNC13D, KDM3B, EBF2, GP9, MAPK11, CCL1, ADA, HIVEP1, COL7A1, SCN3B, POLR3E, ARRDC2, NTSR1, ITGB5, SRPRA, TMC4, MAN2C1, GOLGA3, SHANK3, USP36, CEBPZOS, LDOC1, PRRC1, KRT17, RARRES2, BBLN, TMEM132A, KMT2B, TKT, AMMECR1L, TCF12, TLE3, MGLL, CLEC2L, ZMIZ1, PRRC2C, FAM8A1, NUFIP2, PPP6R3, CELSR2, ATF6, SLC25A41, GPX4, ARHGEF4, TNXB, RIPOR1, ATP13A3, GAA, CHD7, ITGAV, P3H2, GRIP2, FASN, NOL4L, ARID1B, TMEM242, TAPBP, ZC3H10, TMEM214, PLBD2, HMBOX1, GNA13, ABCC6, ZNF557, MBP, CHST3, ARSJ, HR, CHTF18, SGK1, BSG, PTP4A1, MED15, DZIP1, ORAI3, ANKRD34A, AP1S3, PDGFB, PLA2G4F, B4GALNT4, EFCAB14, C22orf23, TBC1D10A, GPX1, MTCL1, PGPEP1L, C12orf43, PKP3, LRG1, CSRNP2, SDHA, ECH1, SMIM24, RPN2, IZUMO4, HNF1B, NIBAN2, RPS6KA1, HEXB, NR1D1, GNAT1, GLUD1, KIF7, MLNR, TSPO, PANX2, ZNF318, CERS1, NRDC, MAPK4, ADCY3, CORO2A, UBE2D2, SLC41A3, TARS2, CCDC188, POMT1, NDE1, TUG1, RRAS, PCBD1, ADAM8, NUDT4, PMEPA1, GRIN3B, FAF1, ERCC2, VWA7, PPRC1, OCEL1, L1CAM, EEF2KMT, SRRM2, MCFD2, OXSR1, ZNF254, LRRC10B, RNPEPL1, SIX5, TGFB1I1, LRRC41, ARPC3, NR2F2, RAB7A, TSC22D4, KIF20A, KLHL21, SPTBN1, DENND5A, LAG3, WNK1, CDC25B, ARHGAP27, SFPQ, CCDC85B, DAP, NECTIN1, CLEC18B, ZNF526, EFNA1, GRIN2D, CCDC6, FOXO3, NUDT16L1, TET2, TNFRSF21, LGSN, HSPB9, BIRC3, MSL2, NUP210, CAPN1, NT5C1A, CITED4, PTPN9, SACK1D, VASN, ANKLE2, PLSCR3, CABLES2, ATMIN, H2BC12L, DHRS13, EIF4EBP2, KCNQ1, TEF, RRAGC, MGAT5B, UBALD2, CUL9, SACK1A, CDC42BPB, EIF2AK3, FNDC3A, MFHAS1, TP53INP2, ARAP1, ALPL, IGFBP4, BAZ2A, NUP153, MLXIP, ITPK1, FOXJ3, BRAF, RGS11, P4HB, RAB29, ADNP, SPRYD7, CPLANE1, PVR, CDC42EP2, DTNBP1, SH3BP2, EPB41L1, TRPV1, TRIM29, PTPN14, SLC39A14, RNPS1, EBPL, IL12RB1, PGAP6, PPDPF, TEKT3, EMSY, TET3, SAPCD2, RAI1, PPP1R15B, WHRN, KLF16, PPP2R5E, CXorf38, B3GNT8, MCL1, ANAPC1, ALPP, MEA1, FAM193B, GOLT1A, EXTL3, METRN, RPS4Y2, LATS2, SLC6A3, WDR59, PIM3, OR5AS1, HNRNPL, DPP9, MED13L, SOX13, GAREM2, ZBED1, LTC4S, USP3, DUSP4, LZTS2, RHBDL1, ZNF574, AP1M1, NAV1, JMJD7-PLA2G4B, FHL1, PCGF2, YIPF3, HSD3B7, ARL2BP, NCKAP5L, BCKDHB, MISP, TCF7, WASF2, ZNF584, ESR1, IGSF6, GSTM4, SMOC1, COL9A3, TOM1L1, EDN1, SEC31A, STMP1, NF2, LAMA5, SSBP3, TMBIM6, MAN2B1, SIM2, TPSG1, AFF1, RELT, NANS, SLC5A11, DNASE1L2, ROBO1, PTTG1IP, HOXA11, GGA2, HMCES, AMH, SLC35E2B, UAP1L1, QKI, LRRC59, KIAA1191, SPAG5, KCTD13, CPLANE2, SND1, GALK1, C6orf62, RUNX3, PIP4K2C, LDLRAD2, TMC6, PLEKHH3, SS18, NIPA2, CDCP1, SRCAP, APOA1, AGFG1, EPAS1, ETV4, EFEMP1, CPSF7, ERGIC1, DGKA, MMP15, QRFP, ACTN4, RBM33, IL17C, UCN, ARHGAP21, CHRM4, GRB10, CERCAM, CHST2, NRBP2, NR4A1, TLN1, UBE2G1, DUSP1, PDPK1, CNOT1, PEX19, PPARGC1A, USP35, DVL1, SLC48A1, HELZ2, MAP3K15, OAS3, UBAP2L, LPIN2, TNFRSF25, NSD3, MDM2, ELL, MYBPC3, HES2, LSMEM2, ADAM30, GLT8D2, ADARB1, C6orf89, FOXO1, SARDH, NACC1, SETD1A, ZNF675, COL14A1, MBD1, SPNS1, DAPK3, STS, KIAA1671, TRIM33, CACTIN, GBA1, CRTC3, ABCD1, SLC12A5, ABHD17C, INPPL1, TAFA1, R3HDM2, GPI, CACNB3, OAS2, FARP1, FZD10, SHKBP1, IGFLR1, PDK2, WDR18, SLC25A23, RALY, TMEM129, KLC2, SLC25A34, RARS1, CANT1, CNIH2, MYD88, TUBA1B, SMURF1, PTGER4, IFITM1, STAB1, NSUN5, CENPB, HNRNPUL1, LRRC17, MGAT4B, SETX, SSH1, AXL, KLF13, REPS1, GPAA1, LRSAM1, PKN1, OLFML3, PDLIM7, TTL, TNN, LRP10, KDELR1, CELSR1, CFAP410, QARS1, RILP, FGFR3, MYEOV, ITGA3, RSKR, HMG20B, GADD45A, SLC35F2, PITX1, POLR2C, PLXND1, MBOAT7, ERF, STPG4, PLIN3, GDPD5, USB1, RNF39, SDC3, GYS1, USP5, RBPMS, ACD, CTDP1, CLTC, SBNO2, MCM2, STAT3, CBR4, SH3KBP1, TSC22D2, CKM, TLE2, DOK4, SEMA3F, PRKDC, CYP26B1, FLOT1, PPP1R9B, TOM1L2, DOLPP1, ABCB6, TUBG1, MRPL37, FA2H, TNIP2, PRADC1, SLC4A1AP, CDH8, CPLX1, IL4I1, APOL5, EGFR, NPIPA7, ADD1, TEKTIP1, IFITM10, GRIN2C, CIMIP2B, NCOA6, KRT8, ARPC5, DAG1, TOR3A, PRR12, NHS, ZACN, CFP, RAB24, ONECUT2, RPAP1, TGM2, ZNF467, MBD2, OXA1L, SERINC3, OASL, ATXN1L, LCP1, GPD1, SLC29A4, BHLHA15, TMEM265, EIF2D, A2ML1, ANAPC5, POU2F3, PLD6, SCD5, WBP2NL, GORASP2, AFF4, TICRR, RNH1, PXDC1, CD44, DENND4B, PGBD5, ISG20L2, DMRTA2, TUSC3, EMB, PER2, ZNF142, REPS2, NEDD4L, FEZ2, SLC38A1, MTUS1, RNF167, PITPNM1, H4C9, ZSWIM5, RPL26L1, PDHA1, MCMBP, SERINC2, MAP4K2, RABL6, ZNF431, C12orf75, LLGL1, PLXNA3, MNT, FSTL3, GTF2IRD1, DDX18, DEPDC7, VAMP2, DDR1, C1QTNF6, MTFR1L, WRNIP1, TIMP3, CSPG4, SIGMAR1, SNN, EFHD1, SPC24, TMEM88, PARP6, KHSRP, TRAF4, MEX3D, HAP1, BRD2, TRPM2, NOTCH2, ZNF335, LACTBL1, ANXA6, SMARCA4, ELAC2, NFAT5, EHBP1L1, BCKDK, LIX1L, GJB3, APH1B, UBIAD1, AGAP3, CDK13, ZFAND5, SLC41A1, PPP2R1B, HUS1B, MXRA7, GPRIN1, NLGN3, PBX3, KLF4, TSKU, GPC6, CHRNB2, ANKRD13B, RNF130, ALG2, MEP1B, F2RL3, ASPHD1, NAT10, GATAD2B, CACNA1E, BCAR1, NCOA3, KDM6A, MLEC, MINK1, NOLC1, PRRC2A, KIAA0040, SLC7A5, AHDC1, APBB3, CHST15, ATN1, GSK3A, ST14, ARCN1, POLRMT, MAFA, ZBED3, RAVER2, LMNA, SMTN, RALGDS, PPM1A, DEDD2, RNF166, BRD4, UQCRC2, SPACDR, SCAF1, LONP1, INPP5A, SNTA1, KLF5, MAP2K7, LTBR, IRF2BP2, EME1, EHD2, POP5, NPRL3, IFFO2, PHLPP1, SLC29A3, CSK, GRAMD1A, GNA15, METTL14, HNRNPA3, CDRT15, SNX22, GINS2, AGAP1, FAM120AOS, TMEM65, MFNG, IL34, RSPH6A, LDHC, APRT, NDEL1, MTOR, MAST2, PDE8A, RGS3, PLOD3, DYNC1H1, CCDC74B, GTPBP1, CPEB1, TNFAIP1, NPIPA1, RNF114, RETREG1, TPGS2, RHOB, DPM2, ZFP36L2, MRPS24, ZFP36L1, ATP1A1, STRA8, WDR27, S100A16, HMGXB3, CAPN11, PPP3CA, SLC5A2, TFDP2, ZBTB7A, KATNB1, MCOLN1, NFATC1, NOS1AP, ZMIZ2, SEPTIN9, TRPS1, SPRED1, TRIM56, PLXNB2, CTSD, CAPRIN1, ATXN2L, GAPDH, SAMD14, ZNF213, CDK11B, PLCXD1, MAFK, TMEM240, ATXN2, SMG7, ALMS1, UBALD1, SLURP1, PDCD2L, ZNF860, DYRK1A, GEMIN4, NOMO1, NUDT18, HSP90AA1, LMNB2, NAV2, WFDC1, PROCA1, HSPB8, ABTB2, MAP4, GOLPH3, CHAC1, BPNT2, CAPNS1, TTC23, ADIPOR1, KIAA2013, DGAT2L6, EPB41L4B, MYO7A, GID4, PGAM4, XPO6, FOXN1, FGFR1, NCAPD3, TRIM11, TSPAN3, NLGN2, PTGR3, NETO2, NOP10, IRS1, CDH23, CYB561, R3HDM1, ARFGAP1, CDC20, MARK2, DOLK, NPIPB5, CLCC1, STX10, GRAMD1B, NAT9, JUP, MRLN, TFPI, CDR2L, RCC1, BCL9L, MOB1A, PPTC7, TXLNA, HSH2D, BATF, ZNF398, RAC1, FLAD1, HIRIP3, PIGT, SCAND1, CNNM3, MMP17, TMEM222, SKA1, AVL9, R3HCC1, SPIN4, C11orf42, PCGF5, HSPG2, CALM3, PIGS, TP53I13, AHR, SH3D19, LAMC1, AKAP13, ABL1, UBR4, MED14, ATP6V0A4, KIAA1217, ASB8, RTN4, PLEKHG4, SIAH2, TAB3, RASA2, EVA1B, MPG, HSPA8, SMAD3, DCAF11, NBPF15, CDK18, WDR55, MAPKAPK2, CTDNEP1, ZNF207, DVL3, LAMP1, CPS1, FDX2, RXRA, SLC25A43, NDST4, FKBP10, DYNC2I2, H2AX, PHLDA3, SMAD6, TAF4B, OSTC, TNFSF12, KDM2A, YY1, ASB16, PTPRF, ARC, SSR2, DCTN1, SUSD2, ST8SIA2, FBXO41, PRMT2IP, ARF6, DTX2, TBC1D9B, PLEC, SLA2, TMEM123, ADAM17, DUSP9, ATP2A2, TSC22D1, TNFRSF4, ASS1, AMFR, GLCCI1, CLEC3B, TASOR2, TUBB4B, MAMLD1, TGFBRAP1, FNDC11, TUBA1A, MGST2, MAN2A1, USP22, MIIP, CLMP, USP31, TESMIN, COX18, UBL4A, SCARA3, SPEM1, PHF21A, RNF31, GET4, TNRC18, RAB40A, FBXL19, INSM1, MDGA2, KCMF1, TEX52, KIF1C, ZNRF2, PPP1R10, KRT18, RCC2, PPP2R5A, POGZ, GRINA, PHLDA2, LBR, FREM1, COG1, DMXL1, CHMP1A, ZBTB7B, FBRSL1, EEIG2, IRAK1, TTLL12, SLC71A2, NOAZFP, WDR26, RASAL2, CNP, BCR, TTC36, AMPD2, DMPK, TADA2B, MAP3K1, HDGFL3, GHSR, SEZ6L2, CRKL, ARID3A, STOML3, ATAD3A, MAST4, DDX19A, TUBB, TGIF1, CHERP, SLC39A5, TUBA1C, VHLL, BRI3, TMEM97, DDX39A, THEM6, MEF2D, SERPINH1, LMOD2, DOCK5, SPRING1, AHCYL1, B3GNT3, PCNX1, UBFD1, ZNF554, NHSL3, ANXA11, C17orf58, PHF19, CREB3L2, HSPA1B, TICAM1, SUZ12, EEF2, TRHDE, ABCC1, MROH8, RASL10B, ITGA2, KMT2A, PHF12, TPBG, NPC1, TNFSF13, GGA1, CDC42BPG, PLEKHG7, GATA6, SDS, PABPC1, NREP, CENPO, NPM2, GPR3, SMARCD1, TCERG1, ICMT, SETD1B, ZCCHC14, AGPAT1, KIF2B, SHB, TRIM28, KDM5C, ZNHIT3, LENG1, MAPK7, EP300, PDXK, ADAR, RILPL1, ANKRD9, ANAPC7, CPNE1, MTCH1, SH3GLB2, CDK2AP1, PHLDA1, MCM3AP, TACR2, SRC, GMIP, PLAUR, SPINDOC, CCDC97, SCRIB, VAC14, ETV6, USP25, AKAP8L, JPT2, ENG, PELP1, PDGFA, ADAM15, SOCS7, PPP1R13L, LRRC58, ADGRB2, PEG10, SLC2A1, SPIRE1, ZNF689, NAF1, LRFN4, DCLRE1B, IER5, PTRH2, ZNF28, BACH1, ULK1, PHYHD1, TCF20, PLXNA2, ALPG, DESI2, UBE2J1, TMED7-TICAM2, TAB2, RTN4RL2, DLD, ZBTB17, NPAS1, ATF1, CIC, CRTC2, NT5DC1, ANXA7, ACTN1, MUC5AC, LPAR2, TRIM47, ARHGDIA, SIAH1, PTGS1, PRR19, MAPK1, ITPRIP, ZNF488, CDC42SE1, TOMM40, PLEKHG3, KIAA1143, TSSK6, ABL2, CYTH1, SHISA5, UCP2, MYC, LGR4, PHGDH, ITGA1, MRPS10, CPD, HSPA5, TRIM8, MYL6, PPP2R5D, TBKBP1, ARHGAP17, SH3GL1, CADM4, ARID5B, MN1, UTP4, PHF2, C5orf24, KIAA1549, CSE1L, KMT2C, BRAT1, CENPVL2, PODXL, AGBL2, ABHD8, LHFPL4, RHBDD2, LRRC43, LIMD2, SLFNL1, PHOX2A, TRIP13, PFKP, DECR2, AKAP12, GJD3, TIPARP, FMNL1, YTHDF1, AAK1, PREX1, PI16, CAMKK2, PIGV, HES3, ST6GALNAC6, CDKN1C, TRIM14, IPO9, KDM6B, CASKIN1, ASB13, IFITM2, E2F1, BCL6, DPF2, UPF1, SPATA2, DNAJB12, PIM1, CSRP1, JMJD1C, MLKL, OAF, KARS1, AFAP1L2, ODAD3, RFTN2, KMT2E, HEG1, ZNF469, PRKAG1, RAD52, PDE4A, CCNA2, SNAI2, ME3, PACSIN1, LILRB2, TAF6, C19orf38, DUSP5, AXIN1, ENTREP3, LDLR, THOP1, JUND, NPTX1, MBNL2, PAPOLA, C12orf57, PPP1R11, SMAD7, ADSS1, SNRNP200, MTCL2, RPTOR, ARHGEF17, WDR45B, LDHA, CEBPD, INPP5E, NUP205, TNFRSF12A, CHD9, KANK2, INTS1, POM121, C3, SPAG7, USP8, MAF1, KIF23, SOX12, HEATR1, FBXL16, SOX4, NFU1, MYOZ3, MYO1E, CD81, TIMM22, ITGB7, NINJ1, WIZ, SNX33, GLG1, NPR3, OLFM1, GHRH, HTT, PRKD2, CD55, WWC1, WASHC2A, CAD, SLC4A2, AASDH, S100A11, RPL15, MCUB, SDC1, SCN1B, IGSF8, DNER, SREBF1, GRWD1, TRABD, RHOC, PIK3C2B, MRPS28, FBXO7, SLC44A4, IQGAP3, SEMA4B, ALAS1, MFN2, CCND3, SMIM5, CHD8, SYNPO, TESK1, NTRK1, PFN1, PCSK9, LTBP4, STH, KLF9, GPR160, STK17A, SLC17A8, CAPN2, ALOX15, BPTF, WDTC1, IRF2BPL, AGA, MCM5, LIFR, BLTP2, ANKRD27, CBX6, EGLN2, ELMO3, ICAM4, RAD23B, NCKIPSD, BCOR, TSHZ1, MAP3K11, PRRT1B, EIF3B, AJM1, USP9X, CEP57, ZFP36, MAP3K3, FOXK2, FLVCR1, FAM131A, LARP1, LTBP3, MTRR, ZCCHC2, MACF1, TENT4A, SNED1, KANK1, CALCOCO1, DISP1, BAG6, SH2B2, SH3TC1, IGFBP7, HP1BP3, OR13H1, PRDM1, CDPF1, CCDC157, MBNL3, ARHGEF18, PGAM5, FHIP2B, MEN1, PLXNA1, ZFAND3, MGMT, ZNF800, ABTB1, MAL2, DLG5, FGFRL1, UNC45A, MIDEAS, SCARB1, CCN4, EP400, DUSP16, HYOU1, GPR156, TBX1, HUWE1, GPR84, CRACR2B, C17orf107, ZMYND15, MAP3K21, EFNA4, HIPK3, BMP2, PEX11G, FOSL1, PPIF, MYO1C, RHOT2, PCBP2, JMY, ZSWIM4, G6PC3, MOGS, IFITM3, GATAD2A, PIP5K1A, YAP1, UBAP1, ZNF687, ARID2, ADAMTSL5, PXN, OR2K2, TTC9B, TRIM24, PTPRM, PLCD3, OSMR, RGL3, AHCTF1, ADCY6, CDC14B, ESRP2, APP, CEL, FOXP4, ARL6IP1, PYGM, KCNK9, COQ10A, HDAC7, TXNDC12, TANC2, JPH3, CCNK, ACP6, TACC3, UBE2R2, DHX16, NHERF4, TMEM217, UQCR11, PXDN, SOWAHC, PER1, ADCY9, PTMS, VKORC1L1, ABHD4, FBLN1, ZNFX1, ZSWIM1, MYOF, SOX9, LRRK1, TNS4, CD276, PPP6R1, WAC, GPN2, ZNF579, STAU1, ZNF598, FTSJ1, RUSF1, GARS1, STK24, UBQLN2, SELENBP1, GNAQ, SESN2, MICALL1, KLF3, PKD1, BET1L, ST6GALNAC4, TCFL5, BMERB1, SOS1, BCAT2, IRS2, SOCS3, SRP72, TMEM184B, STK10, LGALS3, ZBTB44, PHF1, UBE2D3, C1QL1, SAR1B, VEZF1, STXBP1, CFAP61, CERS2, ZDHHC12, UBQLN4, SSR1, GLO1, WDR82, TTC7A, UBN2, IRX3, INF2, BAMBI, SPEG, RBBP6, GNRH1, SNX1, EPHB4, PPP2R1A, MESP2, SDR39U1, DROSHA, GATA2, MPND, THEM5, ZNF703, CAPN12, CXXC1, RIN3, EPHA2, FURIN, PHC3, CIZ1, ZNF865, CXCL11, SCARB2, SLCO3A1, SIN3A, USP10, SLC39A10, RNF187, ZNF385A, CACNA1G, FAM20C, KRIT1, PRCC, GRK2, SLC12A9, ARRB2, PA2G4, PLCG1, PDIA2, CNST, FOXK1, LETM2, TYK2, CREBBP, H2AZ2, HOXB9, MAZ, UBE2V1, PPP1R27, CEMIP, WDR1, RHOF, RNF10, TMEM250, HSD17B4, CTDSP2, COASY, SGCD, VCL, FAM3B, SELENON, RITA1, CAMSAP1, CHD4, ALPK3, SMYD2, LARP4B, NCCRP1, MIA, TAGLN2, RTL8B, TAF4, ITGA5, SLC52A2, ATG9A, FAM184A, BRF2, GAS2L1, PRR35, SH3RF3, CWH43, TMEM39B, TSPAN19, CCAR2, SSH3, RENBP, IZUMO1R, UPK3B, CBARP, CABIN1, RHOG, KANSL3, DTL, ANO6, WDR24, LIN54, CIAO1, FAM168B, SLC6A8, YWHAQ, CSNK1E, SCMH1, LRP3, KIF3C, ZBTB38, PEDS1, TBC1D10B, NPAS2, TRIO, VAV2, TLCD3A, CFAP184, SLC44A1, GPRIN3, IGF2BP2, MTDH, CSF1R, ZNF580, RPUSD3, GLIS3, HS3ST2, GNA11, AAR2, DONSON, ATP5PF, SSBP4, YIPF2, UNC5D, CNOT4, BCAN, SIN3B, HPCAL1, CARD10, MUC6, LIMK1, NPDC1, MEGF10, NR2F6, GIPC3, DMTN, ELK3, ZC3H3, SPHK1, MLLT6, PLAC9, MEPCE, PDE2A, CARM1, TAL1, CHRNB1, ALKBH5, GPR45, CTXN1, RRN3, ABCA2, PROSER1, MYRF, CFL1, CREG2, IGF1R, JADE2, CDK12, NDUFB7, KCNAB2, SNAI1, RASGEF1C, FOXC1, SOCS1, SIK2, ALCAM, RPS16, GRN, EVI5L, PLG, TNFRSF1A, SERPIND1, FOXE1, PRR14, TRIM15, PHLDB1, SLC25A22, TXNDC5, UBXN4, COL5A1, NRN1L, ANAPC2, C9, GFPT1, ZSWIM8, TAF9B, MSN, SMIM29, GNG13, CUL7, AVPI1, NHP2, CCNI, C19orf44, ADRM1, MFSD12, WASL, MLLT1, FOXH1, NF1, EHD4, FAAP100, ITGB4, USE1, RAB35, COL16A1, PPM1M, EPC2, ASXL1, WNT7B, EMID1, KCNK7, LGALS3BP, MRO, PML, PRKAR1B, VCP, APOBEC3D, MSANTD1, CNOT12, EDC4, TBC1D8, ZNF219, LRRC73, CXCR5, ADGRL1, PLK1, HCN2, IQSEC1, NFKB1, KMT2D, TAP2, PPP2R3B, BCL7B, VPS39, SELENOO, OTX1, GRK6, ITPRIPL2, FOSL2, SAMD1, RCC1L, PTPN23, PRR36, CLUH, MROH6, GRHL3, TIMM13, PIP5K1C, TATDN2, CTBP2, SLC5A10, ADGRG3, RAB43, WIPI2, ADM2, SFXN3, ITPR3, PRKCA, PFKL, DHCR24, AMIGO3, LPCAT1, GTPBP6, ARAF, RUMY3, RAPH1, CALR, TMEM131, THRA, RFLNB, GSK3B, SOWAHB, CRADD, SHMT2, GRAMD2B, TRAF7, TRIB1, ARL9, STRIP1, CBX4, SEMA4A, SACK1G, SPIB, UHMK1, COL4A2, MIDN, EIF4G3, TPPP, TNFRSF10D, TMEM223, GOT2, ENAH, SIK3, FOXM1, MET, HSD11B2, MYBL2, NOCT, AP5Z1, NHERF1, TOR4A, ZBTB4, PLEKHG2, PYGO2, LASP1NB, LRFN3, NUAK1, SLC6A6, CRTAP, VPS52, MAP1LC3B, DEAF1, CAMTA2, PIGW, ZNF316, SMG1, PRSS23, GCN1, ANKH, DR1, RNF26, GSG1L, EIF2AK1, FBRS, ARHGAP4, EDN2, RCCD1
